Source: Rummagene, which extracts columns of genes from supplementary tables. Genes are given as human symbols even where the study used another organism, and not in the table's order.

Genes (11): CCND1, CTNNB1, EGFR, FGF19, JAK1, NFE2L2, PIK3CA, PTEN, TP53, TTN, VEGFA
Column: v1.xml-Table_2-Gene

Genes (21): APC, ARID1B, ARID2, ATM, AXIN1, BRAF, CCND1, CCNE1, CDKN1A, CDKN2A, FGF5, FGFR2, FGFR4, IGF1R, IRF2, KMT2A, KMT2C, PIK3CA, PTEN, RB1, TERT
Column: v1.xml-Table_3-Altered_pathway_function

Paper: PMC4520430
